Paper: PMC9843880
Source: Rummagene, which extracts columns of genes from supplementary tables. Genes are given as human symbols even where the study used another organism, and not in the table's order.

Column: 12859_2023_5134_MOESM1_ESM.xlsx-Supplementary_Table_1-Supplementary_Table_1_The_IRGs_from_the_ImmPort_database
Caption: located IRGs. The ImmPort database had 2498 IRGs, which were listed in Additional file **1**  Additional file 1: Table S1. The IRGs from the ImmPort database. Table S2. The 126 immune-related genes that were found to be linked with survival in individuals with sepsis. Table S3. The expression of 20 immune-related genes associated with survival in sepsis patients after LASSO Cox regression analysis. Table S4. The 7 immune-related genes associated with survival in sepsis patients after multivariate Cox regression analysis. Table S5. The differentially expressed genes between different risk groups in sepsis patients
Genes (1361): NR4A3 VAV3 LIMS1 CCR4 NMBR BDNF CCRL2 SLC11A1 CHGB PIK3R5 CCR7 ANGPT1 OLR1 TNC IL27RA PTGFR PLA2G2A FOS TAC1 FSHB ACKR1 AMH TNFRSF11B PCSK2 GALR3 FGR AGTR2 AMHR2 RXRA TCHHL1 RFXAP MTNR1B ULBP2 PDGFD RBP2 BPIFB6 BMP10 RAET1E TRH LHB FABP2 DEFB106A CGB7 RXRG HTN3 TXLNA PSME3 PSMC4 S100A16 CCL7 ADRM1 DEFB106B AMELX NRG1 DEFB115 IL6R NPPA CNTF MYDGF LGR4 CRH LTBP2 EDNRA LRP1 PF4 ACO1 CTSL ICOS IL5 SEMA3F RBP7 FCER1G RORC IL2 PGF RBP5 RAF1 NFYC HDAC1 EIF2AK2 IL15 HLA-DQB1 ICAM1 BACH2 GPR33 IL36R IL36B VCAM1 OBP2B IFNA5 CHIT1 NR1D2 NEDD4 GALR2 MPL IL19 CSF2 PNOC UTS2B SERPINA3 PLXNB2 CXCL6 STAT1 DEFB4B PTPN11 HLA-DRB3 EBI3 NR1H2 SPAG11B SCG2 CRABP2 KIR3DL1 S1PR2 PLXNB1 CD209 NOX4 SYTL1 CCN1 OPRL1 PPARG IL17RB CRIPTO MCHR1 TMPRSS6 DEFB129 CYSLTR1 IL17D LRSAM1 NR2F6 GPR32 RNASE7 FCN2 TSHB HFE FCGR3B HLA-A GAL NR2C1 PPY SP1 SFTPA1 KLRC1 CBL CARD11 VGF RARA PRKCG APOBEC3A TMSB4Y ACTG1 ACTA1 INHBE C3AR1 NMB GHRL MAPK1 IL17B OXTR GNRHR IL6 S100G CXCL5 FGF12 IFNG CCL24 PTK2B PTGER1 AMBN CCR5 XCL1 GHRHR IL38 NOD2 GNRH1 IKBKB CX3CL1 APOBEC3H TNFRSF12A CSH1 HSPA2 ELN MAP2K2 PRKCQ RXFP3 NRP2 FAM3D EREG CXCL9 NCR1 DEFA6 APOH SECTM1 APOBEC3G AGT IL18R1 SKIC2 PLXNA3 CD79B IRF1 STC2 CCL22 BMPR2 FGF17 NR2F2 FABP6 GFAP IL25 CLCF1 IL17C BIRC5 CGB1 OGN IRF3 INS PGRMC2 ANGPTL4 SCGB3A1 ABCC4 GMFB PGLYRP1 HLA-DRA SEMA6B NFATC2 RARB CXCR6 HLA-F RIGI IL13RA2 FGF14 CSK IL3RA SEMA3E OAS1 BMP8B NR2C2 CXCL14 SEMA6C ITGB2 CYLD FLT4 GLP2R SEMA3B KIR2DS4 IGF2R CCR3 NTS BPIFA1 PLAUR CHP2 CRIM1 CXCL13 TNFSF9 CRHR2 ZAP70 FASLG MAP3K8 ARG2 NOX1 NGF PPP3CA TMSB15B CCL26 SEMA4A TYMP IFIH1 AREG MASP2 GDF5 RAET1L CCR8 KIR2DL3 HMGB1 PRDX1 ECPAS TNFRSF18 CCL2 FGF10 HTR3A MAPK8 IL2RG KIR2DS5 S1PR1 GAST IL26 HLA-DQA1 TNFRSF10C DMBT1 LIFR SHC1 PSMD11 NR3C1 GNAI1 LHCGR SLC22A17 SSTR5 IL18RAP TAP2 MCHR2 CMTM1 TNFRSF10A NFAT5 ANGPTL7 ESM1 ENG EPPIN HGF INHA CELA1 GHR PLXNA2 IFNA6 CALCB DEFB104B IL5RA CD1C ACVR2B HSP90AB1 IL10 SEMA5A PTGDS CCL27 C8G CTSB EDN1 S100A3 SFTPA2 LCNL1 SCT TANK LGR6 CXCL3 SAA1 GDNF FABP7 IL9 DEFB116 JAK1 NFKBIE FAS AIMP1 TRAF3 VIP AQP9 PRKCA JAG2 ANGPTL1 CCL19 JUND CD40LG COLEC10 LIF TINAGL1 PIK3R1 IFNA14 HSPA4 INSL5 GHSR MSR1 CLEC4M PAK4 C5AR1 MASP1 TFR2 IFNK CD74 LGR5 TNFSF8 BCL10 CHGA RHOA IL27 FGF21 BMPR1A CDNF THBS1 NR3C2 XCL2 CD3G HRG DEFB123 FLT3LG F2R TNFSF12 SLC40A1 INSL4 FGF16 DEFB124 CBLB CCL15 TSLP BPIFA3 GCG IL23R LPA SEMA3G PLAU CRP S100A14 CCL23 PTK2 VTN NFKBIA PTHLH KLRC2 TNFRSF9 PRLH CXCL10 TGFA DCD IL31 BRD8 IL20RA IL33R HLA-DPB1 ORM2 IL9R MLN BTK HTR1A KIR3DL3 UTS2 PLSCR1 CD72 NFYA GNRH2 S100B VEGFD WFIKKN1 KIR2DL4 UMODL1 TNFRSF25 FCGR3A PI3 PSMD5 NOD1 S100A1 SEMA4G CRLF2 IL17RA NTF4 CSF3 NAMPT CTSG CMKLR1 CTSE RETN IL2RB HLA-DOB HLA-DRB5 BMP1 IFNGR1 BPIFC FCGRT XCR1 PDK1 MANF UBXN1 HLA-C KNG1 S100A10 GPER1 IFNL1 RNASE2 IL15RA RAET1G PSMD13 CD1B CXCL1 HBEGF TNFRSF4 IFNW1 ADRB1 SHC3 ADIPOR1 TPT1 DKK1 ESRRA VIPR1 PML HRAS ADIPOQ MDK IL1A LGMN FSHR PIK3CB IL24 LCN15 ZC3HAV1 CCL16 FIGNL2 BID DAXX TACR1 TNFSF4 CSF1R TEC NODAL MR1 AP3B1 SCTR LCN8 PIK3R2 RNASEL GPI ULBP1 HSPA5 CRLF3 INPP5D CCL3L1 IL22RA1 ADRB2 SLC10A2 NCR2 GH2 SEMA3A DHX58 ZC3HAV1L SLIT1 NFKBIB PPP3CC UCN2 KLRC4 SOD1 HTR3B TCF7L2 KLKB1 IFNA1 CXCL17 DEFA3 BPI NR5A1 REG3G APLN DEFB103B EDN3 TMSB15A PRL PROCR SOCS3 PPARA MBL2 THRA CRIPTO3 HJV PSMD2 TAFA5 RSAD2 MAPT CCL20 LYN NOX3 IL12A TOR2A NR1D1 IL17RE DEFB136 DUOX2 CIITA KIR3DL2 FABP4 ELANE SHC4 PLAAT4 BMP4 INSR NR2E1 HLA-B TNFRSF13C NPR1 NR6A1 CXCL11 PLXNA4 NTF3 LEPR LCN2 INS-IGF2 TNF IL36A KDR ITGAL TAFA1 DEFB131A CXCL2 CD1D IL33 FGFR3 PSME1 DEFB127 HNF4G ILK SAA2 HAMP PTPRC GMFG PSMB8 THRB IL7 IKBKE KIR2DL2 MALT1 S100A6 AGTR1 DEFB108B AVPR2 FGF18 ALB AKT2 GDF2 TNFRSF6B ULBP3 MAPK3 NRG3 IL13RA1 EGF HTR3D BMP8A KITLG RAC2 TNFRSF14 LALBA TNFRSF10B NPR3 FGF8 OSGIN1 CGB5 CCL17 KIR2DS3 PTGER4 ERAP2 MIA JAK2 CHUK SOCS1 IL11 CMTM2 PSPN IL12RB2 CCL21 CETP UCN MICA ACVR1B RORB LYZ IL12RB1 ANOS1 BPHL TGFB1 NPPC AVPR1B AZGP1 EDN2 WNT5A TNFRSF13B FYN RLN1 AVPR1A FAM3B PSMD14 OPRD1 ADM2 IL31RA CD14 TGFBR1 FABP3 GDF6 ANGPT4 GDF10 RXFP1 PPP3R2 CALCR CCL28 CD22 RAC3 HDGFL3 KIR2DL1 RORA BPIFB4 NR4A2 PIK3CD SEMG1 MX1 PLTP NCK1 APLNR BMP15 DEFB134 S100A2 MC2R RXRB GNLY PGC MAP2K1 NRG4 QRFP IL20RB IL18 CD8A C5 FGF23 HDGF LCN1 ADM HSPA1A CMTM6 NGFR CXCR4 NENF ESRRB SLURP1 IL10RA GALP GRK2 MPO SPAG11A TLR1 HMOX1 TUBB3 IFNA13 GDF3 CD86 AKT1 DCK IL6ST DEFB119 PAEP LOC102724971 CCL3 CCL11 CRABP1 HSPA1B ESRRG SEMA4F CSHL1 IL4R PROK1 CCL4L2 CCN2 PTH2R S100A13 DUOX1 KIR2DS1 EPGN BST2 SLIT2 B2M NFATC4 MET NR2F1 PTH KLRC3 BRAF LTA FLT3 LTB4R UNC93B1 CALR RBP4 IFNA10 TNFAIP3 ROBO1 STC1 CCL13 DDX17 NRG2 IFNAR2 LAT IDO1 INHBB SHC2 LMBR1L RELB TGFBR3 TIE1 DEFB104A MC1R PTGER3 EDNRB CD79A IRF7 CD1A FCGR2B OSM CCL25 DEFB121 GPHA2 LMBR1 RARG LCN10 HSPA8 CMTM8 PENK PMCH BMP5 TKFC TNFRSF8 PSMD4 NRAS PI15 OGFR CLDN4 SFTPD GKN1 LTBR IGF1R RABEP2 JAG1 PLXND1 ANGPTL3 ADIPOR2 SSTR2 ACVR1C VAV1 MC4R FGF20 GUCA2A DEFB112 NFATC1 MC3R VEGFB MAP3K14 RELA PRDX2 IL12B PTPN6 BPIFB2 IFNA17 CX3CR1 SH3BP2 FGF6 PDIA3 C3 TMSB4X PDCD1 S100A7 PMP2 RNASE3 CXCR3 FGF7 FGFR4 IREB2 ARAF VIM IL2RA NR1H3 CYSLTR2 MUC5AC TNFSF14 CREB1 CCL1 GLP1R NFATC3 CCL4L1 PTH1R S100A11 ERAP1 EGFR CD1E IL10RB IFNA4 IL17RD KIR2DL5A S100Z SLC29A3 CRLF1 STAT3 PSMD7 IL20 EED RFXANK GRAP2 CD48 IGF1 IGF2 SEMA3D CD3E LBP ISG20L2 NR0B2 RASGRP3 NFYB PYY FGA CCL18 ANGPTL6 CST4 IL1R2 HLA-DOA CCL3L3 LTBP3 SH2D1B FABP9 FGF11 IL21 CCL14 CD320 TPM2 NRP1 CD28 PDYN CMTM3 IFNAR1 MIF NDP ADA2 REG1A DES PCSK1 NEO1 AVP HLA-E STAB2 SEMA3C GPHB5 GDF9 TEK JUN HNF4A CDH1 PIK3CA BPIFB3 PTAFR IGK ANXA6 LEFTY2 FGFR1 NLRX1 DEFB107A CCR6 OXT CD70 PDGFRL CSRP1 HCK IL13 TNFRSF19 DEFB128 TNFRSF1B NR5A2 TBK1 INSL3 FGF3 AKT3 ARRB1 CGA SH2D1A IAPP PTGDR2 SRC VDR BCL3 TGFBR2 NCR3 IL4 CSF2RB SOS2 LTBP1 TAPBPL DEFB118 LTBP4 PTGS2 PIK3CG TAFA3 PIK3R3 IL17RC CALCRL ICAM2 SOS1 NOX5 TNFSF13B PTGDR RXFP2 CLEC11A PSMD6 DEFB1 GRB2 A2M RAC1 PLCG1 S100A7A S100A5 CD3D NOS2 SEMA7A PAK1 TRIM22 PSME2 DEFB105A CBLC TNFSF18 PRKCB CXCL16 CASP3 NFKBIZ SERPIND1 CCL8 DEFB110 IL32 C5AR2 MARCO NOS1 IFNA8 MX2 PSMC2 PRLHR CGB2 TAP1 OBP2A HTR3C FGF22 FGFRL1 SYK TRHR IFNE LOC105379528 DEFB113 AR OSTN PSMC6 PDIA2 TAFA2 PDGFC PGR APOM OSMR DLL4 PPBP IL23A NR1I2 PAK3 PPP3CB LCK TGFB3 IFNA21 PPP3R1 ANGPTL5 HTN1 IGH GRN IFI30 PAK5 CSF3R BPIFA2 GRP DEFA1 DEFB126 CCR1 ITK CD244 FURIN ORM1 PDGFA FGF2 NR2E3 SBDS IL17A CMTM5 SDC2 PSMD8 MLNR UCN3 PROK2 OASL DEFA5 CCL4 AZU1 ISG15 CD81 RABEP1 PDGFRB PLXNA1 PGLYRP3 IL37 IL36RN IL16 OPRM1 NR1I3 TFRC HSPA6 CSF2RA SEMA6A GREM1 INHBA S100A9 FGF19 FABP12 NPY TGFB2 ARTN CD247 SDC3 BMP3 CMTM4 LECT2 RFX5 ESR2 BMP2 RLN2 BTC TLR3 PDF NPPB KLRD1 IL1RAP DEFA4 EPOR TYROBP POMC HSPA1L GIPR IFNL3 PRLR HSP90AA1 DEFB132 PTGER2 PTH2 CER1 SEMA4C S100A8 NR1H4 CGB8 FGF9 GPR17 BMP7 CRHR1 HLA-DMA MUC4 BLNK TXK LACRT TLR7 LCN6 TNFRSF1A ADAR RETNLB CSF1 PGLYRP4 DEFB105B PSMD1 MSTN CCR9 NUDT6 ACKR3 S100P CR2 PPP4C CD40 PRTN3 PSMC5 EPO VIPR2 APOBEC3F UBR1 HCST CALCA HLA-DRB1 IFNL2 SDC1 PAK2 TMSB10 CAMP TLR2 VEGFA ANGPTL2 PDGFB ROBO3 APOD TAPBP IL34 PSMC1 IKBKG CXCR5 THPO R3HDML PTX3 GREM2 VEGFC PRF1 ITGAV CCR10 CXCL12 TLR8 TYK2 LTB4R2 PPARD FGF13 IFITM1 CSH2 AGER IL17F LILRB3 CMA1 INHBC IFNA2 CYBB FLT1 NCOR2 ADCYAP1R1 CD19 SPINK5 BMP6 TNFSF15 MMP9 NRTN TNFSF10 OPRK1 SEMG2 ROBO2 HLA-DRB4 IRF5 IFNGR2 FGFR2 NFKB1 FGF1 PLXNC1 LTF SEMA5B CNTFR RLN3 PROC DEFB125 TNFRSF17 DEFB103A DEFB130A PAK6 VAV2 HLA-DPA1 IFNLR1 CMTM7 TNFSF11 NDRG1 TLR4 RBP1 PDGFRA TRPC4AP CDK4 ESR1 NCK2 IL22 CTLA4 CD8B NR0B1 HLA-DMB SLPI CTSS IL36G GDF1 MICB FGF4 PSMD10 TRIM5 LEAP2 IL1R1 ELAVL1 GIP GBP2 CD4 IFNA16 LEFTY1 CSPG5 AEN TRIM27 GH1 FPR1 ACVR2A APOBEC3C TNFSF13 SST LCN12 CDC42 CAT F2RL1 KL INSL6 HLA-DQA2 LCP2 CACYBP LCN9 FABP5 MTNR1A LTB CXCL8 PLCG2 WFDC2 IFNA7 FPR2 MAPK14 TG IGL COLEC12 GDF7 PSMC3 CANX PGLYRP2 KLRK1 ISG20 IL3 BPIFB1 KRAS TNFRSF21 GDF11 TAFA4 SPP1 PTN IFNB1 HTR3E IL21R PPIA NPFF TK2 BMPR1B SORT1 IL1RN LEP IL11RA DEFB107B ZYX SEMA6D TSHR CKLF SDC4 LANCL1 GZMB PLXNB3 SEMA4D GHRH S100A12 PF4V1 GCGR TNFRSF10D FGF5 ECD FAM3C HLA-G IL1B SSTR1 BECN1 GSK3B STING1 AGRP CCL5 CXCR2 AHNAK IRF9 KCNH2 TNFRSF11A NR4A1 ACVRL1 CTF1 SEMA4B DEFB114 MMP12 GDF15 RASGRP1 IL22RA2 CCK PSMD3 CORT IL7R MAVS

Column: 12859_2023_5134_MOESM1_ESM.xlsx-Supplementary_Table_2-Supplementary_Table_2_The_126_immune-related_genes_that_were_found_to_be_linked_with_survival_in_individuals_with_sepsis
Genes (125): NFATC2 ADIPOR2 DMBT1 TNFRSF8 PIK3CD IL32 CX3CR1 GSK3B APLNR IL2RG FURIN TNFSF10 IL7R EDNRB PTPN6 PTX3 IL1R2 LTB HLA-DPA1 TMSB10 CCL3 CSK PPP3CB CD14 CCL22 CD74 CCL5 PTAFR CCR5 TFRC OPRL1 NOX4 CTSS HSPA6 TFR2 IFI30 APOBEC3F PRTN3 FLT3LG IL33R TNFSF12 CLEC11A KLRK1 JAG2 FCGR3A TYROBP CD28 CXCR3 ID1 ZAP70 NFYC DEFB4A IL18RAP CTSG HBEGF OPRD1 IL2RB DDX17 CXCL1 HMGB1 SERPINA3 PIK3CG CD3G VEGFA APOBEC3G MICA ISG20L2 HLA-B IL27RA IL12RB1 CD3D S100A11 ADCYAP1R1 VIPR2 IL1RAP JAK1 PAK1 ITGAL IKBKB CD81 ANGPT1 TNFAIP3 INHBA SEMA4D ELANE PLXNB2 CD3E BRAF TNFRSF14 PRKCQ NFYB FASLG VAV1 CSF1R ADAR CD8A TNFSF14 ESR1 IL23A SOS1 JUN TRIM27 NFATC3 TGFBR3 CBL KCNH2 NFKB1 IGF2R DCK CD8B CD244 CD320 TNFRSF12A DEFA4 THBS1 PSMB8 ARRB1 IL6R HLA-DRB1 LCK CMTM3 GNLY HLA-DPB1 RASGRP1 PGC

Column: 12859_2023_5134_MOESM1_ESM.xlsx-Supplementary_Table_5-Supplementary_Table_5_The_differentially_expressed_genes_between_different_risk_groups_in_sepsis_patients
Genes (22): CA2 MS4A3 ELANE MMP8 BPGM CEACAM8 CX3CR1 RETN TCN1 CD24 RNASE3 KRT23 CTSG OLFM4 MPO DEFA4 LCN2 BPI ID1 LTF IFIT1B GZMH
